Paper: PMC11456552
Gene lists read by software from the paper's tables and supplementary files (Rummagene). Names were converted to human gene symbols, whatever the organism studied; row order is not kept.

Column: 432_2024_Article_5975.nxml-Table_3-Category
Genes (10): ALDH1A3, CLIC1, EMP3, GPX3, KDM1A, MT-CO2, PGK1, PHB1, PKM, PSMC2
